Paper: PMC11808193
Source: Rummagene, which extracts columns of genes from supplementary tables. Genes are given as human symbols even where the study used another organism, and not in the table's order.

Column: CNS-31-e70261.nxml-TABLE_1-Disease_name; CNS-31-e70261.nxml-TABLE_2-Disease_name
Genes (13): CLN8, ATP13A2, CLN3, CTSF, CTSD, CLN5, MFSD8, GRN, PPT1, CLN6, DNAJC5, TPP1, KCTD7

Column: CNS-31-e70261.nxml-TABLE_1-Protein
Genes (8): ATP13A2, MFSD8, KCTD7, TPP1, GRN, CTSD, PPT1, CTSF

Column: CNS-31-e70261.nxml-TABLE_3-Disease_name
Genes (6): PPT1, CLN6, TPP1, MFSD8, CLN3, CLN5
